Paper: PMC5703897
Gene lists read by software from the paper's tables and supplementary files (Rummagene). Names were converted to human gene symbols, whatever the organism studied; row order is not kept.

Column: 41598_2017_Article_16647.nxml--Axis
Caption: The CCA (Table **3**)  Corresponding Canonical Ordination Analysis (CCA) and most parsimonious CCA (PCCA)EigenvalueCCA1CCA2CCA3CCA4CCA5CCA6Total CCA axesCA1CA2CA3CA4CA5CA6Total CA axes
Genes (10): CA1, CA2, CA3, CA4, CA5A, CA6, CRYBB2, CRYGD, MAF, TRNT1
